Paper: PMC12504611
Gene lists read by software from the paper's tables and supplementary files (Rummagene). Names were converted to human gene symbols, whatever the organism studied; row order is not kept.

Column: 41467_2025_63921_MOESM1_ESM.pdf-1-Unnamed_0
Genes (35): RFX2 CEBPG NFIX EGR2 NFYC BHLHE40 SMAD3 KLF3 GLI3 CEBPA MEF2C NR1D1 TEAD4 KLF5 SPDEF MYC ESRRA ATF3 PBX2 KLF15 HNF1B NFIA HES6 TFAP4 MAFK ZNF148 NFKB2 ATF4 JUN GATA6 RORB NR4A2 TCF7L1 RELA TFEB
